Paper: PMC9337832
Gene lists read by software from the paper's tables and supplementary files (Rummagene). Names were converted to human gene symbols, whatever the organism studied; row order is not kept.

Column: jci-132-157086-s116.xlsx-Supplemental_Table_1-Supplemental_Table_1
Caption: Supplemental tables 1-4
Genes (251): ADAP2, ADGRB2, ADNP, AFF3, AHCYL1, AKIP1, ALDH1L2, ANK2, ANKRD18A, ANKRD44, ANKRD65, ANLN, APLN, ARHGAP6, ARL2, ARRB2, ARSJ, ASPM, ATP1A3, ATP5PO, ATP8B1, B3GALT1, BAIAP2L2, BARD1, BICD1, BIK, BMAL2, BRIP1, BTF3, BUB1, BUB1B, C1orf50, CBR3, CCDC136, CCDC150, CCDC184, CDC6, CDCA5, CDK1, CDKN1C, CDKN3, CDR2L, CENATAC, CENPE, CENPF, CENPK, CENPU, CEP78, CERCAM, CFL2, CHCHD4, CHI3L2, CIITA, CIROZ, CLSTN2, COCH, COPG2, COX17, CTNNAL1, CXCL16, DCTN2, DENND2D, DGKA, DGKH, DHRS12, DLK1, DNMT3B, DPP4, DTL, DYNLL2, E2F1, EEF1AKMT3, EEF2K, EGR1, EGR3, EGR4, EIF4A2, EPHA4, ESCO2, ESPL1, EXO5, EZH2, FABP4, FAHD2A, FAM111B, FAM135A, FBXO8, FERMT1, FGF1, FRAT1, FRMD5, FUT1, GAB3, GABARAP, GAS2, GAS2L3, GCSH, GGACT, GJD2, GNB1L, GPC6, GPR61, GPRIN2, GPRIN3, GRB10, GTSE1, H2AC11, H2AC20, HDAC9, HECW2, HERC5, HMGN1, HMMR, HOMER3, HPSE, HSD3B7, IFTAP, IK, INPP5J, INS, INSL6, IPCEF1, IQGAP3, ITPR2, JAK2, KCNB1, KCNQ5, KCTD18, KIF14, KIF18A, KIF21B, KIF23, KIF7, KNL1, LAMTOR1, LIMD1, LINGO4, LPAR4, MACO1, MAGOH, MEP1B, MKI67, MLIP, MOB3C, MORC4, MRM2, MRO, MRPL20, MTCL2, MTHFD2, NAB2, NAT8, NCAPG, NDC80, NDUFB4, NOL7, NPTXR, NSA2, NSFL1C, NTRK1, NUF2, NUSAP1, ONECUT2, ORC6, PAIP2, PAK6, PARK7, PARPBP, PEX10, PFKP, PGF, PHF13, PIANP, POLR2C, POPDC2, POSTN, PPARGC1B, PPFIBP1, PPP1R3B, PSAT1, PTPRU, RAB27A, RAD51AP1, RBL1, RER1, RGS7, RNF125, RNF130, RORC, RPL13, RPL22, RPL30, RPL35A, RPL37, RPL41, RPS13, RPS20, RPS3, RRM2, RTL1, SAMD5, SEC61A2, SGO2, SH3RF3, SHC3, SLC16A8, SLC2A1, SLC35F3, SLC7A2, SLCO1C1, SMC1B, SMIM1, SMLR1, SMOC1, SP140L, SPATS2L, SPN, SRSF4, ST6GALNAC4, ST6GALNAC5, STC2, STIL, STX16, STX1B, SUCNR1, TEP1, THRAP3, TIMELESS, TJP2, TLCD3B, TLCD4, TMC3, TMEM132E, TMEM150C, TMEM176A, TMEM176B, TMEM42, TMEM59L, TNIK, TOP2A, TPRG1L, TPT1, TPX2, TRIB3, TSG101, TTC31, UBE2QL1, USP43, WDR62, WLS, YPEL4
